Paper: PMC5824945
Source: Rummagene, which extracts columns of genes from supplementary tables. Genes are given as human symbols even where the study used another organism, and not in the table's order.

Column: dsx041.nxml--TF_1
Caption: factor family that has been shown to be involved in mental retardation syndromes.30 In **Table 3**  The PWM model IDs and the corresponding TF names are reported in columns 1–4 for each couple; Column 5 reports the number of transcripts whose Z-scores, related to the couple, are higher than 5; the average Z-score of all the significant (Z > 5) transcripts is reported in column 6; Overlapping and Similarity Scores are reported in columns 7 and 8, respectivelyMAZE2FAhR Arnt HIF-1EtsIRF-1TBPPU.1MycSp1AP-4CREB ATFTFII-ICREBRFXARGATA
Genes (7): GTF2I, TBP, CREB1, MAZ, SRY, MZF1, TCF12

Column: dsx041.nxml--TF_2
Genes (9): GTF2I, AR, TBP, MAZ, TFAP4, IRF1, SPI1, RFX1, CREB1
